Gene lists read by software from the paper's tables and supplementary files (Rummagene). Names were converted to human gene symbols, whatever the organism studied; row order is not kept.

Genes (15): CCND1, CCND2, CSGALNACT2, CSNK2A2, DNPH1, EXOSC5, HIPK1, IGF2, L3MBTL2, LGALS3BP, MBNL2, PHF21A, RAP1A, SPRYD4, TBX3
Column: ijms-26-06544.nxml-Table_2-Gene_Symbol

Paper: PMC12250009
